Paper: PMC6304450
Gene lists read by software from the paper's tables and supplementary files (Rummagene). Names were converted to human gene symbols, whatever the organism studied; row order is not kept.

Column: main.nxml--Unnamed_0; main.nxml--Variables
Caption: of this study is considered consistent and can be viably used for research purposes. **Table 5**  Cronbach's Alpha (CA) valuesAMNEFKEFSINTKPPPSOPSTREGRSP
Genes (6): AMN, EFS, INTU, KRT10, PIPOX, REG1A
